Gene lists read by software from the paper's tables and supplementary files (Rummagene). Names were converted to human gene symbols, whatever the organism studied; row order is not kept.

Genes (44): ABI1 ABL1 AFDN ANKS1A ANXA1 ANXA2 BCAR1 BCAR3 CTNND1 CTTN DBI DSP EEF1A1 EFNB2 ENO1 GAB1 GPRC5C HDLBP IGF1R IRS2 ITGB4 ITSN2 KIAA1217 KIRREL1 KRT6A KRT7 MAPK1 MAPK3 MPZL1 PRAG1 PRKCD PTK2 PTK2B PTPRA PXN RIN1 S100A11 SACK1H SHB TLN1 TRIM29 TYK2 VCL YES1
Column: elife-67078-supp1.xlsx-141231_85_CP_Cul5_6plex_pY_psms-Unnamed_1
Caption: including pY128 from Cas and pY117 and pY266 from BCAR3 (Figure 1b, Table 1, **Supplementary File 1**)  Quantification of phosphotyrosine peptides in control and Cul5-deficient MCF10A cells.Phosphopeptides whose abundance significantly differed between control and Cul5-deficient MCF10A cells in two separate experiments. Sheet 1: Experimental conditions, numbers of phosphopeptides quantified, and number of significant changes. Sheet 2: Phosphopeptides that increased significantly in Experiment 1. Sheet 3: Phosphopeptides that increased significantly in Experiment 2. Sheet 4: Phosphopeptides that increased significantly in both Experiments (see also Table 1).Source data (.raw files and Excel files with ratios and statistics) are available at https://doi.org/10.5061/dryad.tmpg4f4zn

Genes (33): ABL1 ABLIM3 ANKS1A ARHGAP35 BCAR1 BCAR3 CAVIN1 CRK CTTN DCBLD2 EGFR ENO3 EPHA2 IGF1R IRS2 ITGB4 KRT18 KRT5 KRT6A LCK LYN MAPK14 MPZL1 PAG1 PARD3 PIK3R1 PRAG1 PRP4K PTPRA RIN1 SIRPA TKT YES1
Column: elife-67078-supp1.xlsx-160825_297_CP_pY_edit-Unnamed_1

Genes (15): ABL1 ANKS1A ANXA2 ARHGAP35 BCAR1 BCAR3 ENO1 IGF1R ITGB4 KRT6A MPZL1 PRAG1 PTPRA RIN1 TLN1
Column: elife-67078-supp1.xlsx-common_significant_changes-Unnamed_0; elife-67078.nxml--Protein

Paper: PMC8266394
